Paper: PMC10206489
Source: Rummagene, which extracts columns of genes from supplementary tables. Genes are given as human symbols even where the study used another organism, and not in the table's order.

Column: main.nxml--Gene_symbol
Caption: discovered by using univariate cox regression with a criterion of p-value < 0.001 (Supplementary **Table 2**)  The detailed information of genes in the prognostic modelLDHANCEH1ANXA3ANTXR2KRT6ARACGAP1ANXA1NDC80PRRG1CENPKS100A2SAMD9LANLNS100PLY6ECKS2KYNUIL18KCNN4BAZ1AMYOFOSBPL3IFI27KLF5S100A10MELKMAP4K4PMAIP1ADAM9DDX60CLDN1SEMA3CEPS8CEP55KIF20AMAL2EFNB2TGFBINFE2L3FGD6AHNAK2TM4SF1BCAT1LY75SFTA2PSMB9SULF2PDGFC
Genes (13): USP34, GCLC, PRRC2C, FRAS1, SPIDR, ACACB, MCU, ZMYM2, GNAI2, SAMD8, DNAJB6, FOXK2, SLC22A23

Column: main.nxml--Gene_Name
Genes (48): ANXA1, IFI27, MAP4K4, FGD6, PDGFC, KLF5, SFTA2, SAMD9L, SULF2, LY75, KRT6A, NCEH1, LY6E, MELK, ANLN, PSMB9, BCAT1, ADAM9, DDX60, OSBPL3, KIF20A, S100A10, ANTXR2, AHNAK2, CKS2, NDC80, EPS8, CEP55, TGFBI, CLDN1, KCNN4, MYOF, RACGAP1, BAZ1A, S100P, EFNB2, IL18, PRRG1, KYNU, MAL2, LDHA, ANXA3, NFE2L3, CENPK, TM4SF1, SEMA3C, PMAIP1, S100A2

Column: mmc1.docx-1-Gene_Name
Genes (96): CXCL10, TGFBI, ASAP2, CEP55, OSBPL3, KCNN4, FGD6, LY6E, CD58, OAS1, MYOF, LAMB3, PSMB9, PMAIP1, NCEH1, SEMA3C, SERPINB5, SDR16C5, TRIM59, KLK10, CENPK, SACK1D, CKS2, ITGA2, ANXA3, S100A10, CTTNBP2NL, GBP2, MSLN, MPZL2, AHNAK2, KYNU, TUBA1C, GPRC5A, TRPS1, SULF2, NDC80, BAZ1A, INPP4B, GPR87, DDX60, LAMC2, SFN, CCNB1, MELK, PRRG1, S100A2, DLGAP5, SLC39A10, ITGA3, LDHA, IFIT3, S100A11, SAMD9L, EPSTI1, ZWINT, PTPN12, TSPAN1, ANXA1, MGLL, EPS8, BMAL2, PDGFC, IL18, ECT2, CLDN1, KRT6A, SMS, NFE2L3, FRMD6, SAMD9, KRT19, GJB2, MAP4K4, ANLN, S100P, OSMR, MAL2, EFNB2, KIF20A, LY75, ADAM9, ANTXR2, NT5E, PSMB8, SFTA2, TOP2A, AMIGO2, DKK1, RACGAP1, TM4SF1, MYO1E, TMPRSS4, KLF5, IFI27, BCAT1
